Paper: PMC6565505
Source: Rummagene, which extracts columns of genes from supplementary tables. Genes are given as human symbols even where the study used another organism, and not in the table's order.

Column: v1.xml-Table_1-Gene
Genes (18): APC, ARID1A, ARID1B, ATM, CDK6, CDKN2A, EGFR, ERBB2, KRAS, MDM2, MET, MYB, MYC, NRAS, RB1, SMAD2, SMAD4, TP53
